Paper: PMC10539704
Source: Rummagene, which extracts columns of genes from supplementary tables. Genes are given as human symbols even where the study used another organism, and not in the table's order.

Column: ijbsv19p4726s5.xls-tcga_uniCox-Supplementary_Table_8_Biochemical_recurrence-related_genes_were_identified_in_the_differential_genes_between_GLDC-high_group_and_GLDC-low_group
Caption: Supplementary table 8  Click here for additional data file
Genes (132): CEACAM3 LIPJ LIAT1 PRAME CDK5RAP3 DERL1 HBS1L COL8A1 BIRC2 OR51T1 NAV3 SULT1C2 TLCD3B ASF1B GRPR SCAMP3 PLEKHG7 ENPP6 RAB3B PRSS2 RPL17 RNF213 TPBG TTLL9 RPS26 OR2T8 CR2 MYC NCR1 CCDC50 MCM6 PARVA FNBP1 UBXN1 TTC1 AMELX AMOTL1 METTL13 KRTAP10-5 MAN1C1 ZSWIM1 SHOX BCL9L SLC25A28 PROK1 RMND1 KIR3DL1 OR4C12 KCNU1 GNB3 SLCO6A1 SEC31B KRTAP24-1 ZNF503 PPM1E CAMK2N2 FAM174A SLC1A4 DPEP1 PIK3R2 SLITRK3 NUDCD1 KHDC1 MORC2 RNF135 PABPC1L2B GLYATL2 ESYT1 PHLDB2 ING4 ARSD F2RL3 CHURC1 SRGAP3 PPM1G VSTM2L PODNL1 CALB1 DCD ZNF585A ADAM20 RFPL1 TYK2 PRPF40A GATA6 PAPOLA HJV DPPA4 AIRE EPHB6 ADCY8 LINS1 RFNG AGXT ASCL3 ASAP1 POU3F3 PRPSAP2 FPGS PGA5 CCDC102B CLSTN2 TF NEUROD1 RABEP2 CABP2 SEC14L4 PCDHA13 CA7 SYT16 UGT2B17 LDHAL6B UGDH FOXN2 KCNJ16 PLCZ1 GPC2 SLC39A7 THBS4 USP3 BSN HPCAL4 FSIP2 HMSD HNRNPUL2 DOLK TDRD1 PDX1 PHF14 PRB2 CD300LF ZNF652
